Paper: PMC8674242 (part 1 of 2)
Gene lists read by software from the paper's tables and supplementary files (Rummagene). Names were converted to human gene symbols, whatever the organism studied; row order is not kept.

Column: 42003_2021_2930_MOESM4_ESM.xlsx-Target_sequencing_frozen_normal-Gene
Caption: found in the breast tissue samples, were examined. The mutations were randomly selected from 3**1**  Supplementary Data 1
Genes (15): ATM, CASP10, HLA-A, INSR, KDM6A, LRP1B, MPDZ, NCOR1, PTPRS, RAD52, STAT5B, STIM1, SYK, TCF7L2, TMPRSS2

Column: 42003_2021_2930_MOESM4_ESM.xlsx-Target_sequencing_FFPE_normal-Gene
Caption: found in the breast tissue samples, were examined. The mutations were randomly selected from 3**1**  Supplementary Data 1
Genes (339): ABL1, ABRAXAS1, ACTN2, ACTR3C, AIFM3, AKT1, AKT3, ALK, ALMS1, AMER1, ANKRD11, APAF1, APC, ARHGEF12, ARID1A, ARID1B, ARID2, ARID5B, ASIC1, ASPM, ASRGL1, ATF7IP, ATM, ATP2B3, ATP5F1D, ATP8A2, ATR, ATRX, AURKB, AXIN1, AXIN2, AXL, BAP1, BBOX1, BBS2, BCL2, BCL6, BIVM-ERCC5, BRCA1, BRCA2, BRD4, CACNA1A, CACNA1D, CACNG2, CARD11, CARNS1, CASP10, CASP8, CBFB, CCDC191, CCND2, CCNI, CD276, CD79A, CDH1, CDK12, CEBPA, CEP89, CIC, CMTR2, CNOT12, CNR1, CNTN5, COL22A1, COP1, COPS3, CREBBP, CRKL, CSF1R, CSF3R, CSH1, CST8, CUBN, CXCR4, CYP4Z1, DDHD1, DIS3, DNAH11, DNAJB1, DNAJC16, DNMT1, DNMT3A, DOT1L, E2F3, EED, EGFR, EIF4A2, EIF4E, ELOC, EP300, EPCAM, EPS15, ERBB2, ERBB4, ERCC1, ERCC4, ESR1, EZH2, FEZ2, FGF19, FGF3, FGF4, FGFR1, FGFR3, FGFR4, FHIT, FLT3, FLT4, FOXA1, FOXL2, FOXO1, FOXP1, FPR2, FUBP1, GATA1, GATA2, GATA3, GGT1, GLI1, GNA11, GNAQ, GOLGA4, GOSR1, GPT, GRIN2A, H3-3A, HECTD3, HELB, HLA-A, HLA-B, HLA-C, HLA-DQA2, HLA-DQB1, HLA-DRB1, HLA-DRB5, HLA-F, HRAS, HSP90AB1, IDH1, IDH2, IGF1R, IKZF1, IKZF4, IL7R, INPP4B, INSR, IRS1, IRS2, JAK1, JAK2, JAK3, KAT6A, KATNAL1, KCNH8, KDM5C, KDM6A, KDM6B, KEAP1, KLF1, KLF4, KMT2A, KMT2B, KMT2C, KPNA3, LAMP5, LCMT1, LETM2, LRP1B, LRRC56, MAP2K2, MAP2K4, MAP3K13, MAP3K5, MARCKS, MAX, MDC1, MDM2, MDM4, MED12, MEF2B, MEN1, MET, METTL3, MPL, MRPS35, MSH2, MST1, MTOR, MUC13, MYB, MYCL, MYD88, MYEOV, MYO5B, MYOD1, NCOA3, NF1, NF2, NFKBIA, NFYA, NKX2-1, NKX3-1, NOTCH1, NOTCH2, NOTCH3, NOTCH4, NTRK1, NTRK2, NUP93, PASK, PBRM1, PDE4DIP, PDGFRA, PDIA2, PGR, PIK3C3, PIK3CA, PIK3CG, PIK3R1, PIK3R2, PLCG2, PMAIP1, PMS1, POLD1, POLE, PPFIBP1, PPM1D, PPP1R26, PPP2R1A, PPP3CA, PRDM1, PRKACA, PRKACB, PRKACG, PRKN, PROSER3, PRUNE2, PSIP1, PTCH1, PTPRD, PTPRS, PTPRT, PTPRU, RAC1, RAD21, RAD50, RAD51B, RAD51C, RAD54L, RARA, RARG, RB1, RBL2, RBM10, RBM33, RECQL4, REL, RELN, RET, RHOA, RNF43, ROS1, RPS6KA4, RPS6KA5, RPS6KB2, RPTOR, RUNX1, SDHA, SDHB, SEC61G, SETDB1, SF3B1, SHKBP1, SIM2, SIRT5, SLC5A11, SLCO1C1, SMAD3, SMARCA4, SMARCB1, SMARCD1, SMARCE1, SMO, SNRNP200, SOX10, SOX17, SOX9, SPEN, SRSF2, STAT3, STAT5A, STIM2, STK11, SUZ12, SYK, SYNE2, TBC1D8, TBX3, TCF3, TERT, TET2, TGFBR2, TIA1, TMEM127, TOP1, TP53, TP63, TRAF2, TRAF3, TRIM51, TSC1, TSC2, TSHR, UBAC2, UGP2, UGT1A4, UGT1A8, UNC13C, VAV1, VEGFA, VIRMA, WDR47, WIPI1, WT1, XPO1, YAP1, ZDHHC13, ZEB1, ZFHX3, ZMYM2, ZMYM4, ZNF236, ZNF407, ZNF727, ZNF735, ZNF780A, ZNF91, ZNRF3, ZRSR2

Column: 42003_2021_2930_MOESM4_ESM.xlsx-Target_sequencing_frozen_tumor-Gene
Caption: found in the breast tissue samples, were examined. The mutations were randomly selected from 3**1**  Supplementary Data 1
Genes (43): ABRAXAS1, AKT1, ALK, ASIC1, ATRX, BRCA1, BRIP1, CALR, CDH1, CDKN1B, CDYL, DICER1, EIF4A2, FGF3, FOXA1, GATA3, INSR, KMT2A, KMT2C, MAP2K4, MDC1, MET, MYC, MYO1D, NCOR1, NSD1, NUP93, PALB2, PDE4DIP, PDGFRB, PIK3CA, PIK3CB, PLK2, POLE, PTEN, PTPRD, SIRPG, SMAD2, TLE5, TP53, TTK, VAV1, VPS8

Column: 42003_2021_2930_MOESM4_ESM.xlsx-Target_sequencing_FFPE_tumor-Gene
Caption: found in the breast tissue samples, were examined. The mutations were randomly selected from 3**1**  Supplementary Data 1
Genes (157): ABRAXAS1, ADGRB1, AKT1, AKT3, ALK, ALMS1, AMER1, ARHGAP35, ARHGEF12, ARID1B, ARID2, ASIC1, ASRGL1, ASXL1, ATM, ATRX, AURKA, AURKB, BAP1, BARD1, BBC3, BIRC3, BLM, BRAF, BRCA1, BRCA2, BRIP1, C4orf36, CACNA1D, CALR, CD274, CDH1, CDKN1B, CDYL, CGNL1, CNR1, COL22A1, CREBBP, CSF1R, CSF3R, CTCF, CTLA4, DNAH2, DNAJB1, DNMT1, DNMT3A, EGFR, ENPP2, EP300, EPCAM, EPHA7, ERBB4, ERG, ETV1, ETV6, FANCM, FAT1, FGF3, FGFR1, FGFR2, FOXA1, FOXA2, FUBP1, GATA3, GOSR1, GRIN3A, H1-3, H2BC21, H3C13, HLA-A, HLA-DQB1, HLA-DRB1, HLA-DRB5, HRAS, IGF1R, INPP4A, INPP4B, INSR, JAK1, JAK3, KDM5A, KLF1, KMT2A, KMT2C, KMT2D, MAGI1, MAP2K2, MAP2K4, MAP3K1, MAPK1, MDC1, MDM2, MDM4, MED12, MEF2B, MET, MGA, MIPOL1, MSH2, MSH6, MST1R, MTOR, MYC, MYEOV, MYO1D, NCOR1, NF1, NFYA, NKX3-1, NOTCH4, NPM1, NSD1, NUP93, PALB2, PAX5, PDGFRA, PIK3C2G, PIK3CA, PIK3CB, PIK3CG, PLK2, POLD1, POLE, PPP2R1A, PRKACA, PRKAR1A, PTEN, PTPRD, PTPRS, PTPRT, RAB35, RAD50, RAD51C, RAF1, RB1, RBL2, RGS7, RHOA, SDHD, SIRPG, SMARCA4, SPEN, SPOP, STK32B, TCF7L2, THSD7B, TLE5, TNS3, TP53, TRPM3, TSC1, TTC32, TTK, USP22, VAV1, ZFHX3, ZRSR2

Column: 42003_2021_2930_MOESM4_ESM.xlsx-Target_sequencing_clinical-Gene
Caption: found in the breast tissue samples, were examined. The mutations were randomly selected from 3**1**  Supplementary Data 1
Genes (403): ABL1, ABRAXAS1, ACVR1, AGPAT1, AK5, AKT2, AKT3, ALK, ALMS1, ANKRD11, APC, AR, ARHGAP15, ARHGAP35, ARHGEF12, ARID1A, ARID1B, ARID2, ARID5B, ASPM, ASXL1, ATF7IP, ATM, ATP2B3, ATR, ATRX, AXIN1, AXIN2, AXL, BAP1, BARD1, BCL10, BCL2, BCL2L1, BCL2L11, BIRC3, BIVM-ERCC5, BMPR1A, BRAF, BRCA1, BRCA2, BRD3, BRD4, BTK, C12orf43, CACNA1A, CARD11, CASP8, CBL, CCDC88B, CCND2, CCND3, CD276, CDC42BPG, CDH1, CDK12, CDK13, CDK6, CDK8, CDKN1B, CDKN2A, CEBPA, CEP128, CHEK1, CHEK2, CHPF, CIAO1, CIC, CLUL1, CMTR2, COL22A1, COP1, COPS3, CRACD, CREBBP, CRKL, CSF1R, CSTF1, CTC1, CTCF, CTLA4, CTNNB1, CUL3, DAXX, DDR2, DICER1, DNMT1, DNMT3B, DOT1L, DROSHA, E2F3, EED, EGFR, EIF3G, EIF4A2, ELOC, EP300, EPHA3, EPHA5, EPHA7, EPHB1, ERAS, ERBB2, ERBB3, ERBB4, ERCC2, ERCC3, ERCC4, ERRFI1, ESR1, ETV1, ETV6, EZH2, FANCA, FANCM, FAT1, FBXO22, FBXW7, FGF3, FGF4, FGFR1, FGFR2, FGFR3, FGFR4, FH, FHIT, FLT1, FLT3, FLT4, FMN2, FOXO1, FOXP1, FOXS1, FPR1, FTH1, GATA1, GATA3, GGT1, GH1, GLI1, GNA15, GNAS, GPS2, GPX1, GRIN2A, GSG1L, H1-2, H2BC13, H2BC26, H2BC5, H3-3A, H3C13, H3C3, H3C4, HGF, HLA-DPA1, HLA-DRB5, HNF1A, ICOSLG, IDH1, IDH2, IGF1R, IKBKE, IKZF1, IL10, INHBA, INPP4A, INPP4B, INSR, IRF4, IRS1, IRS2, JAK1, JAK2, JUN, KARS1, KAT6A, KATNA1, KDM5A, KDM5C, KDM6A, KDM6B, KDR, KEAP1, KHDC4, KIT, KLC3, KLF4, KMT2A, KMT2B, KMT2C, KMT2D, KRAS, LATS1, LATS2, MALT1, MAP2K1, MAP2K2, MAP2K4, MAP3K1, MAP3K13, MAP3K14, MAP7D2, MAPK1, MAX, MCL1, MDC1, MDM2, MED12, MEF2B, MELK, MEN1, MET, MGA, MIS18BP1, MLH1, MMP11, MON1A, MPL, MRPS35, MSH6, MST1, MST1R, MTOR, MYB, MYC, MYCL, MYCN, MYO16, MYOD1, N4BP2L1, NBN, NCOA3, NCOR1, NEGR1, NEURL4, NF1, NF2, NFE2L2, NFKBIA, NGRN, NKX2-1, NOTCH1, NOTCH2, NOTCH3, NPM1, NSD1, NTRK1, NTRK2, NTRK3, OBSL1, PAK1, PAK5, PALB2, PARP1, PASK, PAX2, PAX5, PAX8, PBK, PBRM1, PCOLCE2, PDCD1, PDGFRA, PDGFRB, PDPK1, PDYN, PEAR1, PGR, PIK3C2G, PIK3C3, PIK3CA, PIK3CB, PIK3CD, PIK3CG, PIK3R1, PIK3R2, PIK3R3, PLCG2, PLK2, PMS1, PMS2, PNRC1, POLD1, POLE, PPP2R1A, PRKAG1, PRKAR1A, PRKN, PSIP1, PTEN, PTGFRN, PTPN11, PTPRCAP, PTPRD, PTPRS, PTPRT, PTPRU, RAB3A, RAD21, RAD51, RAD51B, RAD51C, RAD52, RAF1, RARA, RASA1, RB1, RBL1, RBL2, RBM10, RECQL4, REL, RET, RFC4, RGS7, RHOA, RICTOR, RNF207, RNF43, ROBO1, ROS1, RPS6KA4, RPTOR, RRM1, RUNX1, SDHA, SDHAF2, SDHB, SDHD, SEMA4B, SETD2, SF3B1, SH2B3, SH2D1A, SLC2A4, SLC35D2, SLC38A11, SMAD2, SMAD3, SMAD4, SMARCA4, SMARCB1, SMARCD1, SMO, SOCS1, SOS1, SOX18, SOX2, SOX9, SPEN, SPI1, SPIB, SRC, SRSF8, STAG2, STAT3, STAT5A, STIM1, STK11, STRN4, SUFU, SYK, SYN1, TBX3, TCF3, TCF7L2, TCN2, TENM1, TERT, TET1, TET2, TGFBR1, TGFBR2, TIMM8B, TMPRSS2, TNP2, TOP1, TP53, TP63, TRAF2, TRAF7, TRPC1, TSC1, TSC2, TSHR, TTK, UNK, USP34, UTY, VAV1, VAV2, VEGFA, WT1, XPO1, YAP1, YES1, ZBTB7A, ZFHX3, ZMYND11, ZNF2, ZNF276, ZRSR2

Column: 42003_2021_2930_MOESM4_ESM.xlsx-Whole_exome_frozen-Gene
Caption: found in the breast tissue samples, were examined. The mutations were randomly selected from 3**1**  Supplementary Data 1
Genes (1319): AADAC, AAMP, AARD, ABCA1, ABCA12, ABCA13, ABCA7, ABCC1, ABCC6, ABCC8, ABCE1, ABHD16B, ACAD9, ACADL, ACBD7, ACIN1, ACO2, ACOT8, ACOXL, ACSL5, ACTL7A, ACTL7B, ACVR2B, ADAMTS12, ADAMTS16, ADAMTS4, ADAMTSL2, ADAP1, ADARB2, ADCY1, ADCYAP1R1, ADD2, ADGRB3, ADGRE2, ADGRG2, ADGRG4, ADGRL1, ADGRV1, ADH1B, ADORA1, ADSS1, AFAP1L1, AGAP2, AGBL1, AGBL2, AGPAT4, AIRE, AKAP6, ALDH1L1, ALDH4A1, ALDH8A1, ALPK2, ALPK3, ALS2, AMER1, AMOTL2, AMY2B, ANAPC1, ANAPC5, ANGPTL1, ANKEF1, ANKFN1, ANKRD17, ANKRD31, ANKRD52, ANKRD55, ANKRD9, ANO9, ANPEP, ANTXRL, ANXA11, AP5Z1, APBA2, APC, APCDD1L, API5, APLF, APLP1, APOB, AR, ARC, AREL1, ARFGEF2, ARFIP2, ARHGAP20, ARHGAP22, ARHGEF10L, ARHGEF15, ARHGEF33, ARHGEF38, ARL15, ARSG, ARSJ, ASAP3, ASB2, ASCL4, ASIC2, ASTN1, ASXL1, ATAD5, ATP10A, ATP12A, ATP13A2, ATP2B3, ATP2B4, ATP6V1E2, ATP8B3, AUTS2, AVL9, AXDND1, AXIN2, AXL, B3GAT1, B4GALNT1, BACH2, BARD1, BCAM, BCL9, BDP1, BFSP1, BHLHE22, BMP6, BMPR2, BNIP1, BOLA1, BPIFB3, BPTF, BRAF, BRD7, BRIP1, BSCL2, BTBD2, BTN2A1, BUB1B, C12orf76, C1R, C1orf94, C20orf202, C20orf96, C2CD4D, C2orf78, C5orf47, C5orf63, C6orf163, CACNA1B, CACNA1C, CACNA1E, CACNA1F, CACNB3, CACNG5, CAP2, CAPN12, CAPN15, CAPN6, CARD11, CARS1, CASP8, CBFA2T3, CBLN2, CC2D2A, CCDC150, CCDC154, CCDC171, CCDC177, CCDC185, CCDC33, CCDC60, CCL1, CCNY, CD1D, CD300LF, CD93, CDC20, CDC42EP2, CDH10, CDH11, CDH8, CDK4, CDK5, CDK5RAP2, CDKN1A, CDKN2A, CDON, CDR2L, CEACAM7, CEBPG, CECR2, CELF6, CEP162, CFAP20DC, CFAP57, CFAP61, CFAP65, CFAP99, CFHR5, CHAF1A, CHPF, CHRD, CHRNA3, CHRNB2, CHST12, CILP2, CIZ1, CLCA2, CLCN5, CLDN5, CLEC14A, CLEC4D, CLPTM1, CLVS2, CMBL, CNGB3, CNKSR2, CNNM3, CNOT7, CNPY3, COA8, COG5, COL11A2, COL14A1, COL18A1, COL19A1, COL1A2, COL21A1, COL3A1, COL4A6, COL6A3, COMP, COPS6, COPS7A, COPS9, CPA3, CPAMD8, CPNE7, CPXCR1, CRACD, CRACDL, CREBZF, CRMP1, CRPPA, CSDE1, CSF3R, CSMD1, CSMD2, CSMD3, CSTF2T, CT47B1, CTDSP1, CTNNA1, CTXN2, CUX1, CUX2, CWC25, CXCR2, CYC1, CYP17A1, CYP26C1, CYP2D6, DAAM1, DAPK1, DAW1, DAZAP1, DBR1, DBX2, DCAF12L1, DCC, DCHS1, DCLK1, DCX, DDRGK1, DEFB112, DEFB126, DENND3, DENND4B, DENND5B, DGAT1, DGKD, DHX9, DISP3, DKC1, DLGAP3, DLL1, DMD, DMGDH, DMRTA1, DMWD, DNAAF1, DNAH1, DNAH10, DNAH11, DNAH17, DNAH2, DNAH3, DNAI1, DNAJB5, DNAJC3, DNHD1, DNM1, DNM1L, DNMT3A, DOC2B, DOCK6, DOHH, DOP1A, DORIP1, DPP10, DPYSL3, DSCAM, DSCAML1, DTX1, DUOX2, DUSP16, DYNLT3, EBF3, EDDM3B, EEF1A1, EEF2K, EFNA4, EGR2, EIF2AK2, EIF3B, ELAVL4, ELF3, ELOA2, ELP5, ENO4, ENPP2, EP300, EP400, EPHA3, EPHA5, EPHA6, EPHB3, EPS8L1, ERICH3, ERMP1, ERV3-1, ESPNL, ESR1, ESX1, EVC, EXOC3L2, EXOC6B, EXOC7, EXT1, EXT2, F2R, FADS2, FADS3, FAM124B, FAM161A, FAM168B, FAM171B, FAM174B, FAM47A, FAM47C, FANCA, FAR2, FAT1, FAT2, FAT3, FAT4, FBH1, FBLN1, FBLN2, FBN1, FBXL16, FBXL18, FBXL7, FBXO7, FBXW7, FCGR2B, FCGR3A, FER1L5, FER1L6, FERD3L, FERMT1, FGF2, FGF4, FGFR1, FGFR2, FIZ1, FLNA, FLNB, FLNC, FLOT1, FLT4, FMO3, FNDC7, FOLH1, FOXD4L1, FOXL2, FOXO4, FPGT-TNNI3K, FRAS1, FRG2C, FRMD4A, FRMPD3, FRY, FTMT, FTO, FXYD2, FYCO1, FZD10, GAB4, GABBR1, GABBR2, GABRA2, GABRA5, GABRG3, GAD2, GADD45GIP1, GALNT11, GARIN5B, GBF1, GC, GCA, GCN1, GFI1, GGCX, GHDC, GIGYF1, GIMAP4, GIPC1, GIPC3, GKAP1, GLB1L3, GLCCI1, GLI3, GLUD2, GMEB2, GNAS, GOLGA6B, GOLGB1, GPR156, GPR158, GPRASP1, GPRC5A, GPSM1, GPX1, GREB1, GRIA4, GRID1, GRIFIN, GRIN2A, GRIN3A, GRIN3B, GRK2, GRM1, GRWD1, GSS, GUCY1A1, GUCY1A2, GUCY2F, H1-4, H2AC14, HAGHL, HAS2, HCAR2, HEATR5B, HECTD1, HECTD4, HECW2, HEPHL1, HEXD, HGS, HHAT, HIF1AN, HINFP, HIPK3, HIVEP3, HLA-B, HLX, HMCN2, HOXA3, HOXB2, HOXB3, HOXC12, HPSE, HROB, HS6ST3, HSD17B1, HSD17B2, HSF5, HSPA6, HSPB2, HSPB7, HSPG2, HTR3D, HTR5A, HTT, HUWE1, HYDIN, IBSP, ICAM5, IFFO1, IFIH1, IFIT5, IFNA21, IFRD1, IGSF9B, IL10RA, IL12A, IL18R1, IL34, INA, IQCF3, IQCF6, IQSEC3, IRX3, IRX4, IRX5, ISM1, ISYNA1, ITGA7, ITGA8, ITGA9, ITGBL1, ITIH1, ITIH5, ITPK1, ITPKB, ITPR2, IZUMO1R, JHY, KANSL1, KANSL1L, KATNA1, KATNB1, KATNIP, KCNA5, KCNC2, KCNG1, KCNH8, KCNJ2, KCNK15, KCNK5, KCNK9, KCNMA1, KCNMB1, KCNS1, KCNT1, KCNT2, KCTD14, KCTD16, KCTD3, KCTD8, KDM3A, KDM4C, KDR, KHDC1, KIDINS220, KIF11, KIF13B, KIF21B, KIF2B, KIF7, KIRREL1, KL, KLF2, KLF5, KLHDC8A, KLHL32, KLK15, KMT2D, KPRP, KRAS, KRT13, KRT33A, KRT34, KRT4, KRT6B, KRT6C, KRTAP5-3, KY, LAMA1, LAMB3, LAMC3, LAMP5, LARP1, LATS1, LCE2C, LCN9, LCOR, LCT, LDHD, LDLRAP1, LENG8, LGALS13, LHX1, LIG4, LIN7A, LINGO3, LLGL1, LMBRD1, LMF2, LONP1, LONRF2, LONRF3, LOXHD1, LPA, LRATD1, LRFN2, LRP1, LRP1B, LRP2, LRRC15, LRRC31, LRRC37A, LRRC42, LRRC4B, LRRC4C, LRRC53, LRRC66, LRRK1, LRRK2, LRRN1, LRRN3, LRRTM3, LRTM1, LRTM3, LSM14B, LTBP2, LVRN, LY75-CD302, LYL1, LYPD5, LYST, MACF1, MACROH2A2, MAGEC1, MAGEC2, MAGEC3, MAGI2, MAMDC2, MAN2A1, MAN2B1, MAP1A, MAP3K19, MAP3K20, MAP3K9, MAPK4, MAPRE3, MAST3, MATK, MATN1, MATR3, MAVS, MAX, MBD3L1, MCF2L2, MCHR2, MCM10, MCM3AP, MCM6, MCMBP, MCOLN2, MDGA1, MDH1B, MED31, MEFV, MEGF11, MEIS1, MELK, MEX3B, MGA, MGAT3, MGAT5B, MICB, MINAR1, MIOS, MMUT, MN1, MOCS3, MON1B, MOV10L1, MPDZ, MPHOSPH8, MPL, MPP1, MPP2, MRC1, MRGBP, MROH2B, MROH8, MRPS2, MSANTD3, MSLN, MTAP, MTMR12, MTMR2, MTMR4, MTMR8, MTREX, MTUS2, MUC12, MUC16, MUC17, MUC2, MUC5B, MVP, MXD3, MYF5, MYH14, MYH3, MYH7B, MYL5, MYNN, MYO15A, MYO18A, MYO3A, MYO7A, MYOC, MYOM2, NAA25, NALF1, NALF2, NAT14, NAV1, NBAS, NCKAP1, NCOR2, NDE1, NDN, NDOR1, NECAB2, NEDD4, NEFH, NELL1, NEUROG1, NFASC, NFATC1, NFE2, NFIA, NHSL2, NHSL3, NINL, NLGN4X, NLRC4, NLRP12, NLRP14, NLRP5, NLRP7, NLRP9, NOC2L, NOG, NOL8, NOS3, NOTCH2, NOTCH3, NOX5, NPAP1, NPFFR2, NPHP4, NPTX2, NR0B1, NR1H3, NR2F1, NR4A3, NRAP, NRDC, NRG3, NRK, NRXN1, NRXN2, NRXN3, NSD1, NSF, NSMF, NTSR1, NUCB2, NUDT15, NUP50, NWD1, NXN, OBSCN, OBSL1, OCA2, OGDH, OGDHL, OPLAH, OR10AG1, OR10H4, OR10H5, OR11H1, OR11H6, OR1B1, OR1C1, OR1J1, OR2A5, OR4C16, OR4S2, OR51L1, OR51M1, OR51V1, OR56B1, OR5AP2, OR5D13, OR5H15, OR5I1, OR6M1, OR6Q1, OR7G3, OR8A1, OR8K3, OR9G4, OSGEP, OSR1, OVCH2, OXR1, OXTR, P2RY13, PACC1, PAK5, PALD1, PANK4, PANX2, PARD3B, PARN, PARP3, PASK, PATL1, PAX8, PAXIP1, PC, PCBP4, PCDH10, PCDH11X, PCDH15, PCDH17, PCDH19, PCDH8, PCDHA1, PCDHA12, PCDHA13, PCDHA3, PCDHA5, PCDHA6, PCDHA8, PCDHAC2, PCDHB11, PCDHB3, PCDHB7, PCDHGA12, PCDHGA5, PCDHGB1, PCDHGB4, PCDHGB7, PCDHGC3, PCIF1, PCK1, PCLO, PCSK1, PCSK2, PCSK9, PDE11A, PDE2A, PDE4A, PDE4D, PDE9A, PDXK, PDYN, PDZD2, PDZD4, PDZD8, PDZD9, PDZRN4, PEG3, PFKFB2, PGA5, PGGHG, PGR, PHF3, PHGDH, PHLDA1, PHRF1, PIAS3, PIEZO2, PIK3C2B, PIK3CA, PIK3IP1, PIK3R4, PIP5K1C, PITPNM2, PIWIL2, PIWIL4, PKD1L1, PKDCC, PKNOX1, PKP1, PKP2, PLA2G4F, PLCB2, PLCG2, PLCL1, PLD5, PLEC, PLEKHF1, PLEKHH3, PLIN4, PLPPR2, PLPPR4, PLXNA3, PLXND1, PNMA8B, PNPLA2, PNPLA5, POFUT4, POLR1A, POLR3A, POM121L12, POP1, PORCN, POTEE, POTEF, POTEM, PPAN-P2RY11, PPARGC1A, PPFIA1, PPFIA3, PPM1H, PPP1R18, PPP1R37, PPP2R2C, PPP2R3A, PRADC1, PRAG1, PRAME, PRAMEF12, PRAMEF2, PRAMEF20, PRDM11, PRDM15, PRDM8, PRELID3B, PREX1, PREX2, PRICKLE1, PRIM1, PRKDC, PRPF31, PRPF38B, PRR32, PRRC2A, PRUNE2, PSD3, PSMA8, PSMB8, PSPC1, PTBP1, PTCD1, PTDSS2, PTGDR2, PTGFR, PTK2B, PTPN21, PTPRK, PTPRS, PTPRT, PTPRU, PUS3, PWWP2A, PXN, PYGM, PYROXD1, PZP, QSOX2, R3HDM1, RAB7B, RALGAPA2, RAPGEF2, RASGRF1, RASSF2, RBFOX1, RBM43, RBMX2, RBP2, RBSN, RELN, RFC5, RFX4, RGSL1, RHOBTB2, RHOBTB3, RHOXF2, RIMBP2, RIMS1, RIPOR3, RLBP1, RNF113A, RNF217, RNF224, ROBO1, ROBO2, ROCK1, RORC, RP1L1, RPL34, RPRD2, RPS6KB1, RRS1, RSBN1L, RTL1, RTL3, RUNX3, RWDD2B, RYR1, SALL1, SALL2, SALL3, SAMD10, SASH3, SBK2, SCAMP3, SCN11A, SCN2A, SCN3B, SCN4A, SDE2, SDHA, SDK1, SEC16A, SEC16B, SEL1L, SEL1L2, SELP, SEMA6D, SERPINA12, SERPINB3, SERPING1, SETD1A, SETD1B, SETDB1, SETX, SEZ6L, SF3B3, SFMBT2, SGCD, SGMS2, SGSM3, SH2B2, SH2B3, SHH, SHISA2, SHMT2, SHROOM2, SHROOM3, SI, SIGLEC12, SIGLEC5, SKA3, SKOR2, SLA, SLC17A6, SLC19A1, SLC1A6, SLC22A5, SLC23A1, SLC24A5, SLC25A22, SLC25A39, SLC26A11, SLC26A9, SLC32A1, SLC34A2, SLC35B4, SLC37A2, SLC38A10, SLC38A8, SLC4A1AP, SLC5A3, SLC6A20, SLC6A3, SLC7A8, SLC9A2, SLC9A6, SLC9A7, SLIT2, SLITRK5, SMAD4, SMARCA1, SNX15, SNX19, SNX29, SNX5, SOCS7, SOHLH1, SORBS2, SORCS1, SOS1, SOX11, SOX6, SOX9, SPG11, SPHK2, SPHKAP, SPINK7, SPINT1, SPOUT1, SPTA1, SPTBN4, SREBF1, SRP68, SRRM4, SRRT, SSC5D, SSTR4, STARD10, STC1, STIM1, STK24, STRA8, STRN4, STXBP5, SULT1A2, SUSD2, SUV39H1, SVEP1, SYNPO2L, SZT2, TAAR6, TAAR9, TAB1, TACR2, TAF1C, TAF4B, TAF5, TAGAP, TAOK1, TAS1R1, TBC1D32, TBCE, TBR1, TBX1, TCERG1, TCERG1L, TCF20, TCF7L2, TCP11L1, TDRD5, TENM3, TENM4, TERT, TESK2, TESMIN, TESPA1, TET3, TEX14, TEX15, TFDP1, TFG, TFPI2, TG, TGIF1, TH, THBS2, THSD7B, TIE1, TIGD6, TLL1, TMC3, TMC6, TMEM121B, TMEM125, TMEM145, TMEM151B, TMEM185A, TMEM200C, TMEM237, TMEM255B, TMEM71, TMEM74, TMPRSS9, TMT1B, TNFRSF12A, TNN, TNRC18, TNS1, TOM1, TOP6BL, TOPORS, TP53, TP53I13, TPPP2, TRAF3IP3, TRAF6, TRAM1, TRANK1, TRHR, TRIM15, TRIM33, TRIM5, TRIM64C, TRIM71, TRIP4, TRMT10C, TRMT5, TRPC4, TSC1, TSHZ1, TSPYL5, TTC27, TTC6, TTI1, TTLL4, TTN, TUBE1, TXNDC16, TYMP, TYR, TYRP1, U2SURP, UACA, UBAP2, UBE2U, UBE4B, UBN2, UGT1A9, UHRF2, UMOD, UNC5A, UNC5B, UPRT, USF3, USH1C, USH2A, USP11, USP19, USP2, USP9X, UVSSA, VANGL1, VEGFC, VIPR2, VMP1, VPS13A, VPS13B, VPS16, VPS35L, VWA1, VWDE, VWF, WASF3, WASHC5, WBP11, WDFY4, WDR25, WDR33, WDR49, WDR54, WDR6, WDR87, WDR90, WDR97, WFDC8, WFS1, WHRN, WIPF1, WNK1, WNK3, XAB2, XDH, XIAP, XIRP1, YTHDC2, YTHDF3, YWHAG, ZBED4, ZBTB1, ZBTB12, ZBTB18, ZBTB37, ZBTB42, ZBTB7A, ZC3H12C, ZC3H7A, ZDHHC5, ZFAND3, ZFHX4, ZFP36L2, ZFR2, ZHX3, ZIC1, ZIC3, ZMAT4, ZMIZ1, ZNF189, ZNF19, ZNF304, ZNF311, ZNF316, ZNF324B, ZNF33A, ZNF343, ZNF354C, ZNF385B, ZNF423, ZNF469, ZNF507, ZNF516, ZNF536, ZNF546, ZNF568, ZNF598, ZNF618, ZNF648, ZNF672, ZNF679, ZNF687, ZNF827, ZNF831, ZNF843, ZNFX1, ZRANB3, ZSCAN1, ZSCAN10, ZSCAN2, ZSCAN4, ZSCAN5B
